Source: Rummagene, which extracts columns of genes from supplementary tables. Genes are given as human symbols even where the study used another organism, and not in the table's order.

Genes (49): ABCA4, ABCC8, ACADVL, AIMP1, AQP2, ARL6, B4GALT1, BBS2, BBS4, BCKDHA, BSND, CCDC174, CEP290, CFH, CLCN1, COL11A2, CPS1, DHCR24, DLD, DOCK8, DPYD, EOGT, ERBB3, FRMD4A, GCDH, GH1, GUCY2D, INVS, ITGB4, KCNJ11, KRT14, LAMA2, MRE11, MYBPC1, NPC1, NUP62, PIP5K1C, PLA2G6, PLEKHM2, POR, RFX5, SDHA, SLC17A5, SLC25A20, SLC4A4, TBCE, TRIM32, TRPM6, UNC80
Column: 13584_2019_345_MOESM1_ESM.xlsx-Negev_Bedouins-Unnamed_1
Caption: and thalassemia carrier program, screening severe genetic diseases with a frequency at or above **1**  Additional file 1. The Israeli population genetic screening program for reproductive purposes. Genetic tests recommended and available free of charge in 2019 according to the origin of the spouses

Paper: PMC6912952
